Paper: PMC3195704
Source: Rummagene, which extracts columns of genes from supplementary tables. Genes are given as human symbols even where the study used another organism, and not in the table's order.

Column: 1476-069X-10-85.nxml--Polymorphism; 1476-069X-10-85.nxml--Gene
Caption: In total, 2**3**  Percentages of adolescents and "elderly" persons with risk allelesBiotransformation Phase ICYP1A2CYP1A1CYP2E1CYP3A4Biotransformation Phase IIGSTM1GSTT1GSTP1NAT2DNA RepairBRCA2XRCC1XRCC3XPDAPE1OGG1Oxidative StresssmnSODCATNQO1MPOGPX1
Genes (18): CYP2E1 NAT2 GSTT1 GSTP1 BRCA2 CYP1A2 XRCC1 CYP3A4 ERCC2 GPX1 NQO1 APEX1 XRCC3 OGG1 CAT CYP1A1 MPO GSTM1
